Source: Rummagene, which extracts columns of genes from supplementary tables. Genes are given as human symbols even where the study used another organism, and not in the table's order.

Genes (9): FCGR1A, PTPRC, KIT, CD19, IL3RA, CD14, CD38, CD34, CD33
Column: 41467_2025_63069_MOESM1_ESM.pdf-6-Unnamed_0

Genes (11): CD33, CD38, IL3RA, CLEC4C, PTPRC, LAMP1, CD69, TNFRSF9, CD34, KIT, NCAM1
Column: 41467_2025_63069_MOESM1_ESM.pdf-7-CD45

Paper: PMC12371032
